Gene lists read by software from the paper's tables and supplementary files (Rummagene). Names were converted to human gene symbols, whatever the organism studied; row order is not kept.

Genes (994): ABCA7, ABCG1, ABHD11, ABHD12, ABHD14A, ABHD15, ABLIM1, ABR, ABTB1, ACACB, ACAP1, ACCS, ACOT2, ACSL5, ACSS2, ACTA2, ACTR1A, ACYP2, ADAM15, ADAMTS5, ADAMTSL4, ADCK2, ADCY3, ADCY9, ADGRA2, ADGRE2, AFMID, AGA, AGAP3, AGRP, AHNAK, AIMP2, AKIRIN1, AKR1B1, ALDH3B1, AMDHD2, AMT, ANAPC11, ANGEL1, ANKHD1, ANKLE2, ANKRD35, ANKRD9, ANPEP, ANXA2, AP1S1, AP3M2, AP4B1, APBB3, APOBEC3A, APOM, APRT, ARHGAP1, ARHGAP12, ARHGAP22, ARHGAP45, ARHGEF1, ARHGEF19, ARID1A, ARID3A, ARID5B, ARL6IP4, ARNT, ARPC4, ASCL2, ASGR1, ASNS, ATIC, ATM, ATP10A, ATP23, ATP5IF1, ATP5MK, ATP6V0D1, ATP6V0E2, ATP6V1D, ATP6V1F, ATP8B4, ATXN2, B3GALT4, B3GNT2, B4GALT7, BAIAP2, BARD1, BBS2, BCL7C, BIN1, BLTP3A, BLVRA, BNIP3, BRI3, BRWD1, BSCL2, BTG3, BTN2A1, BTN3A3, C1RL, C2, C2CD2, C5, CAB39, CALCRL, CALHM6, CALU, CAMK2D, CAMSAP1, CAPG, CAPN1, CAPZA1, CARD8, CARD9, CARS2, CASP5, CASP7, CAST, CAVIN3, CBR1, CBR4, CCDC12, CCDC15, CCDC24, CCDC50, CCR1, CCR2, CCR6, CCR7, CD151, CD300C, CD300LF, CD55, CD6, CD63, CD7, CD79B, CD81, CD9, CD96, CDA, CDC16, CDC25B, CDC37, CDC42BPB, CDC42EP1, CDH26, CDK2AP1, CDK5RAP2, CDKN1C, CDKN2D, CDS2, CEACAM3, CETP, CHCHD5, CHD1L, CHD6, CHD7, CHMP4B, CHMP6, CHN2, CHPT1, CHST13, CHST2, CHURC1, CIDEB, CISH, CITED4, CKAP2, CKAP5, CLCN6, CLDN15, CLDN23, CLEC12A, CLEC3B, CLEC4A, CLIP4, CLN3, CLN6, CLPX, CMPK2, COA3, COL8A2, COMT, COPS3, COPS7B, CORO1B, CPD, CPEB3, CPNE1, CPOX, CPQ, CPVL, CREG1, CRELD1, CRIPT, CSF1R, CSGALNACT1, CSNK1D, CSNK1E, CSNK2B, CTNNA1, CTPS1, CTSL, CXCL10, CXCL16, CXCL9, CYB5D1, CYB5R2, CYB5R3, CYFIP2, CYP27A1, DAPK1, DBNDD2, DCAKD, DCBLD1, DCTN5, DCTN6, DCTPP1, DDAH2, DDO, DDR1, DDT, DDX19A, DDX5, DENND3, DFFA, DGCR6L, DGKQ, DHRS4, DHRS4L2, DHX16, DLEU7, DNAH1, DNAJA4, DNAJC15, DNAJC8, DNLZ, DNMT1, DOCK10, DOCK7, DOK2, DOP1A, DPAGT1, DPEP2, DPY19L1, DSC2, DSTN, DUS2, DUSP18, DUSP22, DYSF, EBPL, ECHDC2, EEF1D, EGLN2, EHBP1L1, EIF2B2, EIF4E3, EIF6, ELANE, ENOSF1, ENTPD1, EPB41L2, EPB41L3, EPDR1, EPHB4, ERH, ERICH1, ERLIN1, EXOSC6, EXOSC7, F2RL1, FAAH, FAHD1, FAM117B, FAM124B, FAM177A1, FAM24B, FAM50B, FAM53A, FAM53B, FAS, FBN2, FBRS, FBXL5, FBXO31, FBXO32, FCER2, FCGBP, FCGR2B, FCMR, FCRL3, FCRLB, FCSK, FES, FGR, FKBP5, FLCN, FLYWCH2, FNBP4, FOXRED1, FPR2, FSCN1, FUCA1, FUT4, FZD2, GAA, GABBR1, GAK, GALT, GAS7, GBGT1, GCHFR, GCNT2, GDE1, GDPD5, GFOD2, GFPT1, GGACT, GHRL, GIMAP5, GIPC1, GNA12, GNA15, GNGT2, GNL2, GOLM1, GOLPH3L, GOLT1B, GOT2, GPA33, GPBAR1, GPD2, GPER1, GPN1, GPR162, GPR27, GPRC5C, GPX3, GPX7, GRK2, GSDMD, GSK3B, GSN, GSS, GSTM1, GSTM2, GSTM4, GTF2H3, H1-0, H2BC5, HAL, HDDC2, HEATR6, HEBP2, HEG1, HELZ2, HES4, HGS, HIBCH, HINFP, HK1, HLA-B, HLA-DMB, HLA-DPA1, HLA-DPB1, HLA-DRB1, HLA-E, HLA-F, HNMT, HNRNPH1, HNRNPR, HOPX, HOXA9, HOXB2, HP, HPCAL1, HPSE, HYAL3, ICAM2, IDH2, IFFO1, IFI30, IFI44, IFI44L, IFIT1, IFIT3, IFITM1, IFITM2, IGF2BP2, IL10RA, IL11RA, IL12RB1, IL18BP, IL27RA, IL2RB, IMMP2L, IMMT, ING1, INTS1, INTS3, IRF1, IRF5, IRF7, ISG15, ITGAM, ITGAX, ITGB7, ITK, ITPRIPL2, IVD, IVNS1ABP, JADE2, JAZF1, JPT1, KCTD5, KIF23, KL, KLC1, KLHDC8B, L3MBTL2, LAP3, LDHD, LDLR, LEPR, LEPROT, LEPROTL1, LGALS1, LGALS2, LGALS3BP, LHPP, LILRA3, LILRB5, LIN7A, LIPA, LIPT1, LMNA, LOXL3, LRCH4, LRP3, LRRC8C, LRRC8D, LRRFIP2, LRRK2, LSP1, LSS, LST1, LTA4H, LTB, LTB4R, LTBR, LXN, LY6E, LY6G5C, LY86, LYZ, MACF1, MACROH2A2, MAD1L1, MAD2L2, MADD, MAF1, MAN1C1, MAP1LC3A, MAPK13, MAPK3, MAPRE3, MARK3, MATK, MBP, MCF2L2, MCM7, MCOLN2, ME2, MED22, MED8, MEGF9, MFGE8, MFSD6, MGMT, MGRN1, MGST1, MIB2, MICB, MIDN, MIF, MINPP1, MKLN1, MLST8, MMEL1, MOCS2, MPZL2, MRM3, MRPL21, MRPL23, MRPL30, MRPL34, MRPL36, MRPL41, MRPL43, MRPL51, MRPL54, MRPS10, MRPS21, MS4A14, MS4A6A, MT1F, MT2A, MTHFR, MTMR11, MTX3, MUTYH, MVB12B, MX1, MX2, MXRA7, MYC, MYH9, MYO1G, N4BP2L1, NAA38, NACC2, NAGK, NAPSA, NARS2, NAT9, NAXD, NCKIPSD, NCOA6, NDN, NDRG2, NDUFA6, NDUFAF1, NDUFB2, NDUFB7, NDUFS5, NEBL, NECAP2, NEK3, NELFCD, NET1, NETO2, NEXN, NFATC1, NFE2L3, NFIA, NFIX, NFXL1, NIP7, NIPA1, NIPAL2, NIPSNAP1, NKG7, NLRX1, NME1, NME1-NME2, NME4, NMNAT1, NMRAL1, NOP56, NOTCH1, NOTCH4, NOXA1, NPLOC4, NR1H3, NR2F6, NRBP2, NRP1, NSMF, NT5C, NT5C3B, NTAQ1, NTSR1, NUCKS1, NUCLEOLIN, NUDT14, NUDT18, NUDT2, NUDT7, NUFIP2, NUP43, NUP50, OAF, OAS1, OAS2, OAS3, OAT, OCIAD2, OGG1, OLFM1, OLIG1, OMA1, OPN3, OPRL1, ORMDL1, OSBPL2, OSBPL5, OTOF, P2RY11, P4HTM, PAFAH1B2, PAM, PANX2, PAOX, PAPSS2, PARD6A, PARP10, PARP16, PARP9, PATL1, PBRM1, PCK2, PDE6G, PDGFC, PDIA5, PDK4, PDLIM1, PDLIM7, PDXP, PECR, PELO, PEX6, PFKFB3, PFN1, PGAM1, PGP, PHF11, PHF23, PHPT1, PHYKPL, PIK3C2A, PIK3CD, PILRA, PILRB, PITPNA, PITPNM1, PKM, PLAAT4, PLAGL1, PLCB2, PLCL1, PLEKHA1, PLOD3, PLSCR1, PLXNB2, PMM1, PMP22, PNKD, PNKP, PNOC, PNRC2, POLA2, POLD4, POLR1H, POLR2A, POLR2J2, POLR2L, POMC, POMZP3, PON2, POU2F2, PPA1, PPDPF, PPIE, PPIL1, PPM1H, PPP2R5A, PPTC7, PRDM8, PRDX2, PRELID1, PRF1, PRKCA, PRKCZ, PROK2, PRR14, PRRC1, PSMB8, PSMB9, PSRC1, PTCD1, PTK2, PTP4A3, PTPN6, PTPRCAP, PTPRJ, PTPRN2, PTTG1IP, PURA, PUS3, PYGB, RAB11FIP3, RAB13, RAB29, RAB33B, RAB34, RAB40B, RAB40C, RABAC1, RABEP1, RABGGTA, RAD51C, RASD1, RASL10A, RASSF4, RBM43, RBP7, REEP4, RELT, RERE, RETREG1, RETSAT, REXO1, RGL1, RIN1, RIOX2, RIPK3, RNASE3, RNASEH2B, RNASET2, RNF13, RNF144B, RNF167, RNF40, RNPEP, ROGDI, RPA2, RPAIN, RPL8, RPL9, RPLP0, RPP21, RPS6KA2, RPS6KA4, RPS9, RRP12, RRP7A, RSAD2, RSRC1, RTN1, RUNX3, RWDD2A, RWDD3, SARS2, SASH1, SBK1, SBNO1, SCARB1, SCARB2, SCO2, SCP2, SDHAF1, SDSL, SEL1L3, SELENOT, SEMA4A, SEMA4G, SENP7, SERINC2, SERPINB9, SERPING1, SERTAD1, SERTAD2, SETD1A, SETDB2, SF1, SGF29, SGSM2, SGTA, SH3BGRL3, SH3BP1, SH3BP5L, SH3PXD2A, SHKBP1, SHMT1, SIGLEC5, SIPA1L2, SIRT5, SIRT7, SIVA1, SKAP1, SLAMF6, SLC11A1, SLC12A9, SLC15A3, SLC15A4, SLC16A5, SLC1A5, SLC22A4, SLC22A5, SLC24A4, SLC25A15, SLC25A16, SLC27A3, SLC29A1, SLC39A11, SLC39A3, SLC39A4, SLC41A3, SLC44A2, SLC67A1, SLC6A12, SLC71A2, SLC9A1, SMAGP, SMARCB1, SMG5, SMYD3, SMYD4, SNAPC4, SND1, SNUPN, SNX1, SNX17, SORBS3, SOX15, SP140, SPAG1, SPAG7, SPATA20, SPATS2L, SPI1, SPIRE1, SPNS1, SPSB2, SRBD1, SRC, SRP14, SSH2, SSNA1, SSR3, ST14, ST6GALNAC2, STIMATE, STMN3, STOM, STXBP2, SUCLG2, SULT1A1, SULT1A2, SUMF2, SVBP, SYT11, SYTL3, TACSTD2, TAF7, TAGLN, TAP1, TAP2, TAPBP, TAPT1, TATDN2, TATDN3, TBC1D10C, TBC1D9, TDRD9, TES, TFPT, TFRC, TGFBI, THBS1, THBS3, TIGD2, TIGD5, TIGD7, TIMM10, TIMM22, TIPRL, TK2, TM2D3, TMC6, TMEM101, TMEM141, TMEM175, TMEM191B, TMEM203, TMEM205, TMEM51, TMEM97, TNFRSF1A, TNFSF12, TNFSF12-TNFSF13, TNNI2, TNNT1, TNS3, TOGARAM1, TOP1MT, TP53I13, TP53RK, TPM1, TPMT, TPPP3, TPRG1L, TRABD, TRAF3IP3, TRIM24, TRIM27, TRIM37, TRIM4, TRIM68, TRIP11, TRIP6, TRMT1, TRMT61A, TRNP1, TRPC4AP, TRPM4, TSPAN14, TSPAN3, TSPAN32, TSPAN33, TSPAN4, TSTD1, TTC39B, TTYH3, TUBB6, TUBGCP2, TUBGCP6, TULP4, TXNDC15, TYK2, TYMP, UAP1L1, UBALD2, UBE2L3, UGCG, ULK2, UNG, UQCC1, USP4, VAMP4, VAMP5, VAMP8, VARS2, VASH1, VAT1, VAV3, VENTX, VIPR1, VKORC1, VNN2, VPS28, VPS37C, VPS54, WASL, WDR25, WDR45B, WDR48, WDR55, WDR6, XAF1, XPR1, XYLT2, YEATS4, YIF1B, YJU2B, ZBTB47, ZC2HC1A, ZC3H12C, ZC3H7A, ZDHHC14, ZDHHC18, ZDHHC5, ZFAND2A, ZFAND5, ZFP36L1, ZFP57, ZFP90, ZFPM1, ZIK1, ZMYND15, ZNF142, ZNF17, ZNF175, ZNF197, ZNF264, ZNF274, ZNF304, ZNF329, ZNF34, ZNF503, ZNF518B, ZNF532, ZNF543, ZNF544, ZNF559, ZNF586, ZNF609, ZNF668, ZNF69, ZNF792, ZNF805, ZNF83, ZRANB1, ZSCAN18, ZYG11B
Column: NIHMS630790-supplement-3.xlsx-Age-eMS_in_monocytes-Unnamed_21
Caption: **Supplementary Data 2**

Paper: PMC4280798
